Paper: PMC7758186
Gene lists read by software from the paper's tables and supplementary files (Rummagene). Names were converted to human gene symbols, whatever the organism studied; row order is not kept.

Column: 41374_2020_Article_485.nxml--Gene
Genes (8): TRPV1 TRPC5 TRPM8 TRPM7 TRPA1 RPS18 TRPV4 TRPM2
